Paper: PMC8335830
Source: Rummagene, which extracts columns of genes from supplementary tables. Genes are given as human symbols even where the study used another organism, and not in the table's order.

Column: CAM4-10-5163-s001.xlsx-Table_S8-Unnamed_5
Caption: Clinical information was obtained including patient demographics, pathologic staging of the primary disease (Table **S1**)  Table S1‐S8  Click here for additional data file
Genes (181): ABL1, AGO2, AKT1, ANKRD11, APC, ARID1A, ARID1B, ASXL1, ATM, AXIN1, AXIN2, AXL, BABAM1, BAP1, BIRC3, BLM, BRCA2, BRIP1, CALR, CARD11, CCND1, CD276, CD79B, CDH1, CDK12, CDK4, CDK8, CDKN1B, CEBPA, CEBPB, CHEK2, CREBBP, CSF3R, DICER1, DIS3, DNMT1, DNMT3A, EGFL7, EGFR, ELOC, EP300, EPAS1, EPHA3, ERBB2, ERBB3, ERCC2, ERCC4, ESR1, FAT1, FBXW7, FGF19, FGF3, FGF4, FGFR1, FLT3, FOXP1, FYN, GATA3, GNAS, H2BC5, H3C10, H3C11, H3C12, H3C2, H3C4, H3C6, H3C7, H3C8, HLA-A, HNF1A, HRAS, ID3, IDH2, IGF2, IKBKE, IKZF1, IL10, INHBA, INSR, IRS2, JAK3, JUN, KDM5A, KDM6A, KDR, KMT2C, KRAS, LYN, MALT1, MAP2K1, MAP2K2, MAP3K1, MAP3K13, MAP3K14, MAPKAP1, MCL1, MDM2, MDM4, MED12, MEN1, MGA, MITF, MSH2, MTOR, MUTYH, MYC, MYOD1, NBN, NCOA3, NF1, NOTCH1, NOTCH2, NOTCH4, NRAS, NTRK1, NTRK2, NTRK3, NUP93, PBRM1, PGR, PHOX2B, PIK3C2G, PIK3CA, PIK3CG, PIK3R1, PIK3R2, POLD1, POLE, PPM1D, PPP2R1A, PPP4R2, PPP6C, PRDM1, PRDM14, PREX2, PRKAR1A, PRKN, PTCH1, PTEN, PTPN11, PTPRD, RAC1, RAD21, RAD51C, RAD52, RARA, RB1, RECQL4, RET, RHOA, RICTOR, RNF43, RPS6KA4, RPS6KB2, RPTOR, RTEL1, RXRA, RYBP, SH2D1A, SHQ1, SMAD3, SMAD4, SMARCA4, SORBS2, SOX17, SOX9, SPEN, SPOP, SRCIN1, STAG2, STK11, STK40, TBX3, TCF7L2, TET2, TP53, TRAF2, TSC1, TSC2, YAP1, ZFHX3
